Paper: PMC7745030
Gene lists read by software from the paper's tables and supplementary files (Rummagene). Names were converted to human gene symbols, whatever the organism studied; row order is not kept.

Column: 41598_2020_78366_MOESM3_ESM.xlsx-S2-DE_genes-Down-regulated
Caption: Supplementary Information 3
Genes (1495): MRPS11, TPM4, RARS1, SPATA18, PCNX3, PWWP3B, AHNAK2, ARLN, TOLLIP, UTP4, ATF5, ITGA5, TRAPPC5, GCDH, SAPCD2, MAPKAP1, UBTD2, ALDH16A1, HDHD5, LASP1, RSU1, ACE2, UBE2S, PKMYT1, MPG, CAVIN3, ST3GAL1, SLC38A12, PIP4K2A, ABHD5, ALDH7A1, ADI1, CALHM6, GAPDH, NEK6, TP53I3, COL16A1, CCND1, ACSM5, KCTD10, DDX49, TGFB1I1, UPK1B, CASK, SERPINF1, TUBB3, GMPPA, PTGR3, RAB37, SFXN2, UBQLN4, USP5, PGAP4, REXO1, PPARGC1B, FJX1, LHFPL6, SLIRP, NYX, TMEM200A, TENM4, ARMC5, MAPKAPK3, FBN2, WIPI1, SLC2A2, FNDC1, ACTRT3, RARG, DNAJC11, RWDD4, NMT2, TAGLN3, CHST12, HECW2, CST2, TGM2, NDUFB2, SLC4A2, CPED1, CPEB1, KEAP1, GPR137B, ECHS1, TMEM214, GJB2, EEF2KMT, CMC4, TRIP13, GPS2, MYO1C, TUBA8, AP2A1, PRICKLE2, FLOT2, SH3BP2, GLIS1, THNSL1, ILF2, PHLDB1, ZMYND12, PDCL3, ZFAND2A, APOM, PCBD1, MAPK13, KRT15, INO80E, B4GALT7, APH1B, HAUS7, YARS2, TMT1B, HACD1, KBTBD11, ZNF521, ST3GAL5, GTF3C6, FNDC10, ORAI3, COPRS, ZDHHC8, EIF5AL1, TNFRSF14, MRPS23, SPATA20, PRKAR1B, PLOD1, LDLRAD3, PLAAT3, CORO2B, EFNB2, RAB11FIP3, ACY1, IMP3, PNMA2, NOCT, RAN, SPDYE3, GAMT, ARSL, PLCL2, PLA2G4C, MMP16, PYCARD, THOP1, NDUFB10, GSTA1, ROGDI, AIMP2, KALRN, TFDP1, CELF2, LSM5, RILP, ABHD16B, MAP7D3, SH2B2, CCDC159, BID, EFHD2, ABCA1, SNRNP25, THEM4, COPS3, TPMT, BCAR1, LOXL1, SHISA9, SLC36A2, RCHY1, TAF15, ARHGDIA, ADARB1, TMEM252, RIOX1, PFDN1, DENND6B, CORO1C, TRPM3, GEN1, ACP5, CACYBP, APOBEC3F, DAZAP1, SH3KBP1, HGS, QDPR, SLC25A22, CRELD2, CDH6, MLKL, HMGB3, GPS1, SCG2, ENTR1, HM13, PRELID1, ELP6, GFUS, GOLPH3, EOGT, GLB1L, LMNA, RETSAT, PGAM1, MDGA1, N4BP3, UQCRQ, TTC29, R3HCC1, ATG7, OGFRL1, PLCB3, HEXIM1, NECTIN1, MTHFD1, MRPL54, UROD, DECR2, IFI27, CTHRC1, CPPED1, CYP4F11, SLC35C1, TSPAN4, TRIM66, PDPN, SLC12A9, ACLY, SLC33A2, BAIAP2L2, CCDC18, TAPBPL, SLC23A1, BCL7B, PTBP1, TRAPPC2L, CHLSN, ABCG2, GALNS, ALYREF, ADAMTSL1, MCRIP2, UNC93B1, CSF3, ZNF688, REX1BD, TUNAR, FTL, ADGRG1, NME1, ISG15, TMEM139, TRIP6, ZSCAN31, POLE4, GJD3, CNTN6, PRR7, FBXW5, SLC35F4, BTBD1, MAPK11, PLEC, NHLRC1, SERPINH1, C6orf141, FOXN3, ARSG, TEDC1, ODC1, AFF3, TTC38, DLGAP1, RBM3, SNRPF, CAP1, ATIC, KCTD4, CLSTN2, KHK, EXOC3L4, C1orf216, MASP1, OAF, SLC26A1, PCDHGB6, LRRK1, WDR77, PHF23, POLR3H, BATF2, GLYCTK, PTPRE, RCC1L, TMEM45A, ABHD15, NSMF, USP18, IFI27L2, CD1D, ICAM3, PLXNA4, HIBADH, UQCR11, PLXNC1, BCO1, MRPL18, TEDC2, KCNJ8, BRCC3, CTSZ, P4HB, AP1M1, PDE12, THAP12, ISM1, CCT6A, EEIG1, VSTM4, SLC25A45, FABP5, BCAS3, EPS15L1, UGT3A1, MACROD2, PGM1, NAA10, FOXP4, SCFD2, SLC27A4, FASTKD4, DOCK8, UAP1L1, XKR4, ETV6, AQP1, AIFM2, CNN3, EPS8, CREB3, PPIB, UBE2J2, NAA30, SMYD3, TNIK, VCAM1, CAMK2B, C2orf72, ACAP3, IMPDH1, H2AX, SSBP1, MRRF, ERGIC1, UNC5D, TXNDC9, KRT222, PLK2, TSKU, MIX23, RNF183, PCBP4, PCBD2, PEPD, E2F4, AP2S1, HAVCR1, UROS, CAPN12, ACAT1, PRADC1, SH3RF2, TMEM130, PDSS1, TNFRSF12A, IKBIP, ZSWIM5, AP5S1, CLCF1, C11orf68, ACADM, RASSF8, POLR3A, NCDN, NFKBIB, AP1G2, RRAGC, DPM2, CLCN4, TIPE1, ZNF326, FZD1, SLC1A1, ABAT, SQSTM1, NRBP1, UFD1, AADAT, MICAL2, NUDT16L1, WDR13, ADAMTSL5, EHD3, COL6A1, PDLIM7, MAEA, FAM107B, NTM, C1QTNF1, TPD52L2, TMEM198, PPP1R37, SMARCD1, DUSP6, RIPK1, TST, IPO13, STIL, TBC1D22A, PLD6, RGS19, CCDC78, PFN1, RHBDF1, STOX2, RECQL, RNH1, XAF1, CDK5, ACADL, DOK7, COTL1, S100A11, CENPO, ULK4, ENOSF1, EIF3B, PNPO, SERPINA1, SDC3, SEC61G, U2AF1L4, ARHGAP1, C3, FAM171A1, TXNDC17, GPER1, ST3GAL2, ANXA2, MRPL15, FSCN1, TACC3, G6PC3, OGG1, CRPPA, SEMA3C, MYC, MRPL24, ADAMTS3, MRPS2, PDLIM1, LHFPL2, GRK5, ICOSLG, ADAM12, LRP4, PRUNE2, CHI3L2, DPEP1, COMMD5, HOGA1, TUBAL3, LIMS2, HRCT1, NUDT14, CCDC51, SLC25A10, LFNG, ITGA3, PSMC3IP, ZDHHC16, IPO4, NOC4L, NOP16, ASTN2, EIF4G2, TG, TRIM6, MRPL17, TMEM43, DBNL, GINS4, CNNM1, CARD19, MED27, WDR72, ZCWPW1, TLN1, MAMDC2, TPM1, TMA7, C1QBP, SPARC, SLC30A1, BOLA3, DAAM2, VPS33A, CDC123, SGCB, IGFN1, ACOX2, NPL, EPHB1, MFSD2A, C16orf95, TMEM44, SLCO1A2, RPUSD3, TRIM62, SLC22A4, BIN1, SLC60A1, ATP5MC1, TATDN2, STXBP2, RBX1, YIF1A, LRRN4, PUS1, WASHC3, PARVB, SLC60A2, TCF7, ATP5MF, LOXL4, HDAC10, PSMA7, OLFML2A, MGAT2, IFRD2, CLEC11A, SLC12A5, SEPHS2, RHEX, SATB2, EMC10, SETD9, MCCC1, PALLD, ABHD17A, FUCA2, TK2, C3orf18, F8A1, PRKAR2B, IGFBP4, PSMC3, PNKD, GSTO1, EHD1, GNAI2, RAI14, VTI1A, WNT7B, EVI5L, WNT5A, C17orf58, MRPL28, BNIP3L, MYRIP, EVA1A, LACTB, SCAMP5, PPP1R3G, ABCF2, PLXDC2, PRDX5, MYCL, FGGY, SNTA1, ADIRF, DCTN1, DCBLD1, PERM1, TRPM8, NBPF8, ACO1, PRSS12, TUBB4B, AK5, JPH1, ARL2BP, TCOF1, CDCA5, CEMIP2, SLC52A2, FAHD1, GLIPR1, AMIGO3, RPS6KB2, ALG3, ZNF219, CTSC, HAVCR2, RANBP1, TUBB4A, CDCA7L, EIPR1, TNC, TPCN2, GET3, ST8SIA2, CLMB, HLA-DPA1, GNL3L, CRYM, SQOR, ADRM1, CCND2, CCDC22, FAM53A, PDIA3, BOP1, OSTM1, PPFIA1, IRF8, RNF128, BEST3, FAM110B, CDCA3, SHANK3, SMTN, CCDC85B, SSNA1, GLYATL1, ZDHHC23, ATG10, ZNF697, NSMAF, GXYLT2, RUVBL2, SPOP, FOXQ1, TNFAIP2, CCDC80, KLF16, MTHFR, UAP1, TGFB2, RFTN1, CIAPIN1, EPDR1, TM7SF3, HEXIM2, PLEKHG4, NCS1, MOB3A, SPTB, MTFP1, ANGPTL4, COX5A, LTO1, PLCE1, RIN3, PRAG1, NUDT8, DPM3, RPL26L1, TENM3, CHST15, LETM1, UNC13B, ATOSB, IZUMO4, BTBD2, MICOS10, POLR1A, ALDH3B1, BOC, RIN1, PIGZ, NABP2, ADD1, MEMO1, JOSD2, C2CD2, AIFM1, CAVIN1, S100A13, MARCHF2, GALNT5, NOP56, SEC13, GYS1, VNN1, GTF2H3, PSMC5, SH2B3, RRAS2, LRRC8C, ADCY9, ADRB2, UBTF, CLDN2, ACOT7, CCNB1, FBXL19, PKP1, MSRB1, PMVK, RWDD2B, WSB2, MAF, SPSB1, SELPLG, BCAN, SYDE1, SRBD1, DTYMK, DKC1, AJAP1, PLPPR5, ASB2, RECQL4, HSPB2, PSME3, STUB1, LBH, MAP6D1, RARRES1, PPIF, TUFM, GRIA3, F8, DAB2, ADH5, PPP1R3C, CABLES1, ENTPD7, TTYH3, HMOX2, HRAS, MTMR2, ZNF668, TIPE3, ROR1, PSPH, RGS12, FAM20C, C1orf122, CYB561A3, SDSL, SIGMAR1, PCYT2, PSMD14, LAMTOR1, C11orf24, RBFA, USH1C, ACOT4, MAMLD1, ANK1, FXN, CNTN3, SURF2, GNPTAB, PIGW, DPP3, ARID3B, ASB9, DNAJC30, BHLHE41, ASS1, ENAH, ARMC6, CDCA8, POLR2L, LGALS1, TRIM14, HPS1, PITPNC1, NDUFAB1, TPM3, CCDC137, SORCS2, FLVCR2, PLEKHN1, DMGDH, PLCB4, KCTD3, PCYT1A, RANBP17, ADAMTS2, MTCH2, BLOC1S1, ACOT2, BMP1, PIEZO1, RUSC2, TMCC3, MRPL23, HSD17B10, SLC17A1, CA12, LAPTM4A, ST6GAL2, CORO1B, TSLIG3A, PRXL2B, UBE2L3, ERLN, FOXC1, FBXL6, RBMS3, MAP2K3, IMP4, DUSP3, H2BC12, ABCB8, ABCC9, ZEB2, PCTP, FHL1, VPS35L, RABEPK, IQGAP3, THBD, EVA1C, ITGB5, CCT3, ZBTB8A, MTFR2, ACOT1, CARS2, SIGIRR, CCNJL, BAG2, FOSL1, MCU, PLPP4, LCP1, MAP3K7CL, EIF5A, RGL1, SDF2L1, FAM174B, AKT1S1, TLR6, ACTR1A, AKAP12, GATB, PHYH, SNF8, MIOX, SCN8A, ESYT1, ABR, CYBA, TIMM13, CCDC92, TUBA1C, FLNA, YKT6, KPNA2, AFAP1, SH3BP5, TOMM40, CRMP1, BNC2, OAS1, DDX41, DPP9, POC1A, AGXT2, DNAJC7, MEPCE, ARPC4, ZDHHC12, VARS1, CD151, ABCD1, GYG1, ITPA, SLC25A43, AJUBA, TIMM10, FGFR1, TRPV3, ZNF587B, BNC1, FBLN5, TJP2, AVEN, HNF1A, EMP3, CALM1, RNF125, MAP1B, PPIA, ARHGAP22, QPRT, PARP3, CHD1L, SPTAN1, DPYSL2, NOMO1, DGKG, EEA1, PTGES, NHERF1, IQSEC2, HNF4G, MMP14, CTSB, GGT1, DNLZ, SEC11C, GABBR2, TEKTIP1, MTLN, PYROXD2, LSM3, RAB38, CNTNAP3B, HMOX1, TADA2A, RASSF4, PIP5K1C, PIERCE1, SORD, SMPD1, ZMYND8, C3orf62, TNFSF13B, PRAME, THBS2, SERPINB6, RELN, SPNS3, PAG1, TM4SF18, KAZN, VPS18, TIMM21, COPS9, SUSD3, ADAMTS12, ZYX, TMSB10, PRXL2C, PHLDA2, TP53BP2, ISOC2, ETS1, BICDL1, PYCR3, ARHGAP28, VSIR, DOHH, NRG1, CFL1, ACTN2, STAC, AHCY, TSR1, CASP8, ARMH3, ATP5ME, KCNIP3, R3HDM1, CAPNS1, SP140, MPDU1, APBB1IP, RTL8C, SLC16A3, RHOU, SLC24A1, ZC3HC1, PSAT1, AURKA, LAP3, ARPC1A, PMS2, ZBTB12, FIBP, FIGNL2, SLC67A1, SH3GL1, TPGS2, AURKB, SIPA1L3, TCTA, RNF34, ENPP2, ZNF334, ABRACL, MRPL35, ADAM28, TRMT61A, ANPEP, OAT, DGLUCY, TMEM39B, PABPC4, APOBEC3C, TNFSF12, FGF1, CXCL2, METTL8, SPTBN1, ACCS, CD209, CYRIA, CDH4, AGPAT3, NANS, IFI16, CBLN3, TRIM35, MGST1, BMAL1, EIF6, IL6R, ENPEP, EMILIN2, NUDT3, DEPDC7, MSLN, CPTP, EGLN1, EPHA7, MRPL41, CNDP2, CEMP1, SEC14L6, CA9, ECHDC3, ZBTB7C, OAZ1, PUSL1, MTG1, TIMD4, SNX12, PDCD5, ACTB, PMM2, RPP40, ARHGAP31, OSBPL6, SH3BGRL3, BRCA1, CD109, FMNL2, ABHD14B, SH3GL2, NRIP1, CRISPLD2, TXNDC15, ENOX2, TSTD3P, VDAC1, ARPC1B, SCAMP2, ALOX5AP, FOXL1, TMEM150A, EXOG, TAX1BP3, POLR2E, SLC30A4, SAMD10, DOK3, ATAD3A, AR, MYOM3, PNLIPRP3, GRIA4, PPIL1, TRIM8, PDCD11, CHCHD5, MICOS13, ARHGAP27, TMEM132D, UGT1A6, TAF13, SPON2, SHROOM1, STK10, SIRPB1, TEX261, APBA2, GFRA1, FICD, FCRLB, CD70, ENPP1, TMEM156, RHBDL2, DCBLD2, ACAA1, RIOK3, PHYHIPL, CCNQ, SURF6, WDR4, MRAS, DTX2, NDUFAF8, DUSP10, SPOCD1, NOTCH2, BTBD6, HNRNPAB, CSTB, AURKAIP1, PARP10, ST6GALNAC4, TRIM41, PWP1, ABCB1, NQO2, ABCC10, WDR81, INF2, ANO7, SLC7A7, PHAF1, ZNF789, PYM1, H1-2, HARS1, SCARB1, UBASH3B, CRACR2A, GLRX2, LMNB2, MSRB2, DDOST, PSMD2, GNPDA2, ABHD14A, PLA1A, ZNF280B, NPTXR, PLIN2, MXRA7, IBA57, DUSP23, FAM174C, MPZ, UTP14A, NACC1, MTFR1, BCAT2, AK4, GPR146, MAP7D2, PARD6A, GTPBP8, NID1, FRMD5, ATG16L1, RNLS, TUBA1A, TTL, S100A2, LRRC59, ARHGAP42, MYL6, S100A10, LSM4, ENO3, NCBP1, PSMD1, ALDH2, GPX1, SERPINE1, LPXN, CAP2, QRFPR, CDK2AP1, RPS6KA4, EVC, NDUFB7, GAS2L1, NME4, AGMAT, BCL7C, PCCB, TEFM, PPP1R14B, USF2, UBE2Q2, SLC39A4, PRR5, LHPP, EXTL2, MPP1, ZHX3, SLC16A9, MAP4, GALNT7, EIF4E3, ADPRH, PIK3R2, GAS7, BDH1, APRT, CCNYL1, PITRM1, RYR3, SERP2, PITX2, PMPCA, H2AC6, XPO6, PREP, ESPL1, TIMM22, ZNF124, TOR2A, WT1, ATOH8, ULK3, MATN3, SLC9A9, COL6A2, BCKDK, APOBEC3B, CGNL1, ZNF319, CD320, MANEAL, IKBKE, RPS26, CDCP1, BAMBI, SERPINB8, HYAL3, GALNT12, NAGK, MVP, LAMP2, TLL2, TMEM178B, ICMT, PES1, AMPD2, SIVA1, UQCC5, ATL1, ASL, TUBA1B, RAB20, BAIAP2, TINAGL1, DTD1, ENPP3, SORBS3, CHN1, DDR2, EHHADH, HK2, COQ2, SWSAP1, LPIN3, CRADD, TRIM65, RIMKLA, DNAJC5, AQP9, GUK1, CTSV, AMDHD2, SH3PXD2B, LEO1, CKS2, DAW1, SEPTIN9, CGREF1, LMF2, C19orf25, SOCS1, IARS1, CACNA2D1, MFSD12, SIRT7, RPS19BP1, DPH2, SLC25A20, GLDC, VAMP5, SUV39H1, TNFAIP6, NUPR1, SLC2A5, CFAP68, OCIAD2, IGFBP6, DOK6, AP2M1, RAPGEF3, MCTP2, NCAM1, ZNF703, ADSL, SFT2D2, SLC2A9, BMP2K, NDUFS6, MRPL12, CES3, MAP4K4, RTL6, IGFBP3, PSEN2, PAX8, MRPL58, RFFL, HSD3B7, CAMK1, PDLIM2, CALR, MAPK12, PCNX4, GSS, ANKRD33B, NUDT13, CYP3A5, URB2, BTBD19, MEAK7, NIT2, TLN2, ODAPH, OTUB2, GLIPR2, CHMP3, TLE1, MSRB3, HPD, CALD1, GATA6, TMEM126A, PCDHGC3, OSBPL11, PLOD2, CRYZ, COPZ2, MPP3, GDAP1, SOCS6, BZW1, GSDME, TMEM158, FOXC2, COMMD4, CTNNB1, TXN, MSRA, NOC2L, TANGO6, MARVELD1, PTPRO, ACTR3, PPP1R16A, SIRPA, FLII, OLFML2B, COMMD8, MTCL1, BOK, UGT1A9, SETD3, PADI3, KLF13, CELSR1, ABCC6, GLI3, AHNAK, SLC28A3, CAV1, MRPL52, CCDC88B, KCNS3, JCAD, NEFL, TBC1D7, MARS2, XYLB, RXRA, ACSF2, CAPN15, TIMM8B, RABEP2, ZFYVE21, SPRYD4, RPP25, MAST3, TFRC, GOLGA7B, VAT1, MAT2A, TCN1, GASK1B, SMYD2, PKM, AOX1, GPX4, GADD45GIP1, SHLD2, KIAA1549L, TXNL4A, JPH2, SLC2A6, PINX1, SNX8, NRBP2, FARSB, NOSTRIN, POLR2A, KCNQ3, GCSH, SEC61B, GRB10, MOSPD3, NIBAN2, COQ6, SLC48A1, GSTZ1, ILK, NFIX, CDKN1C, MLYCD, PHPT1, SYNC, MAPRE1, MTHFS, GAREM1, S100A6, TPK1, RASSF2, PLEKHM1, SNAI2, SRM, SV2B, GARIN1A, GPAT4, AFF2, SSH3, ARSB, PAFAH2, SEC22B, ABI3BP, SLC17A3, PPP1CA, FIGN, PKDCC, S100A1, WSCD1, USB1, RNF208, THOC5, RPP25L, ZNF860, GAB3, ABHD2, TRIM38, RBM38, CDC42EP4, CLPTM1L, PTPRJ, FTCD, PARD3, ABCC3, SYNCRIP, MNT, FN1, ECE2, ARSI, PSMC4, NUDT18, MPC1, EHMT2, ALDH4A1, MARCHF3, PORCN, DCLK1, ZCCHC24, MXD4, NDST1

Column: 41598_2020_78366_MOESM3_ESM.xlsx-S2-DE_genes-Up-regulated
Caption: Supplementary Information 3
Genes (1964): PHC1, GGT6, ATP1B1, OSMR, ZSCAN16, YPEL1, APOL1, CYP27B1, PPP1R14A, ZNF345, MED12L, ITPRIPL1, TLE2, COL4A4, ARAP2, PAXBP1, RIC3, DDAH2, CYBRD1, COL25A1, PIBF1, SLC29A4, TMEM59L, TRIM13, CA3, ZNF845, SRGAP3, BTN3A1, FAM167A, PCDHGA12, PGAP3, CMTM8, MED7, EMX1, BHLHE40, TSPAN5, LMNTD2, PCDH20, ZNF662, LYST, ACYP1, GLT8D2, ZNF493, PRRT2, GKAP1, ERO1B, SGIP1, SLC40A1, CGN, RPS6KA6, CATSPER2, VWA7, LRP6, CHMP4C, ASRGL1, HECA, TTBK2, TMF1, IGSF22, YPEL3, NARS2, TRIM47, ZNF286A, IFI30, PSG9, MAP3K5, C1orf115, RBP7, ARMH1, CAND2, NEDD9, ZNF808, CLIP3, PALM2AKAP2, NUP62CL, FGF9, SLC16A7, PCIF1, ICAM5, SALL3, CHRNB1, THAP2, SYNE4, TMEM106C, RASL11B, UNC79, SLC19A2, GPRASP1, NEXMIF, ISOC1, DGKE, SUN1, SLC2A3, PSME1, ITPR1, FGF13, CILP2, LMBR1L, INPP5D, RNF213, DENND4C, INPP5F, GRIK5, CMYA5, CACNB4, PTGER3, ZNF320, MOSMO, BCL7A, STUM, ZNF510, CCHCR1, GRHL3, C5orf34, PIANP, PALM, COMMD2, SIX4, PAWR, CLHC1, TFCP2L1, SSBP3, CSNK2A2, PRKCQ, BACH2, SLF1, JMJD1C, GPBP1, BCAS4, SLAIN1, AK7, SCN7A, CDK17, SMPD3, CLEC16A, HEXD, SLC46A1, PAK6, SCD5, TMEM125, ZFP3, ZNF846, SCG5, KCNK6, TUFT1, TAF1D, SLC43A1, MPPE1, PODNL1, SERPINA3, FRAT2, SHC1, BIRC7, DGKA, SLC18B1, ANKRD34B, CACFD1, SPAG8, AKAP5, NFXL1, G2E3, MEGF9, MTURN, RPS6KA5, RPL36A, ZNF680, SNED1, LOXL3, ZNF285, LMTK3, KLHL3, PDZD2, ITGB2, CFAP251, MYH14, KAZALD1, DDX3Y, PANX2, BCR, IL17RD, TCIM, ARID4A, ZNF329, TMEM178A, C18orf54, CCP110, PIK3C2A, AHCYL1, RBMS2, CFAP91, FOLR1, TMEM97, PCMTD1, TEKT2, B3GNT8, FAM107A, MLLT3, ERBIN, MTMR3, ZNF532, FBXW7, PDE4D, GPR137C, USP49, REC8, MPP7, DOK5, NOS1AP, LURAP1, HS6ST1, SERPING1, KDM7A, LYNX1, PLD3, PLCD4, SPINT1, KITLG, PRSS23, ZNF396, HOXB2, ABCA5, CYB5R2, FAHD2B, LRRC73, IL13RA1, ZNF738, TMEM108, BCL3, IGF2BP3, RSPH14, TBL1XR1, SRSF12, ARHGAP4, TNFSF4, RAB17, NCOA7, AHRR, CMTM7, RASA4, PSG4, TFAP2A, GRID2IP, RSAD2, TMEM61, TSPAN2, XK, KIF5A, SETD5, COL5A2, SMOC2, MX1, CD9, ZNF230, LRRN2, ADA2, MNS1, ZNF567, CWF19L2, ZNF100, CPXM1, ECHDC2, FAM8A1, PIM1, DCUN1D2, PLEKHA1, MAL2, ZNF704, RNF212, PKHD1, DSTN, CERKL, MAN1A1, PLXNB1, C1orf52, RHPN2, LYPD6, PITPNM1, SPACA9, DNMT3A, AKAP7, NAIP, ZNF525, SLC6A9, BACE1, ANKRD49, SMAD7, TNNC1, HSD17B14, SORL1, CCDC160, GDPD5, PRPH2, MDFI, STK32A, FCGBP, CEACAM19, PTK7, CDKN2AIP, RTKN2, EPPK1, PREPL, ACVRL1, GLRB, DENND5B, CDK2, MDM4, MYLIP, CYP2S1, RFLNB, FBXO2, SNX16, PSIP1, IL23A, CDC42SE1, OBSL1, RTL5, NFKBIE, FUBP1, SYTL4, PLXND1, MLF1, DSCAML1, PLEKHF1, POLD3, ADCY4, SLC25A4, ELF3, SCAI, CTBS, FSD1, NRP2, CSPG4, CD24, EFNB3, FZD10, SYBU, SORCS3, SGK1, RNF182, IFI44L, MED9, SP4, PELI3, SLC7A11, NGF, PHETA2, POF1B, ERBB4, CIRSR, MSI2, PPL, IRS2, AFMID, B3GALT4, IFITM10, SPESP1, SLC37A2, DDAH1, PPP2R5A, ANK3, L3MBTL1, JMY, SHROOM4, ESAM, RSPH9, NBEAL2, MUC1, TBC1D30, TMEM213, STARD5, DENND11, GFPT1, SHPRH, ZNF471, KCTD6, TIFA, FIBCD1, INTU, NAALADL1, CABYR, SMTNL2, SNX30, CXCL6, UGT8, STAT3, ATP6V1A, TPST1, PGAP1, KBTBD12, MBOAT1, MARCHF6, RAP1GAP, NSUN6, MBTD1, SLC50A1, ERBB3, COL4A2, CYFIP2, PPM1D, DAPP1, RASGRP2, RIBC1, ZMYM3, EML2, ZNF836, INTS8, ERV3-1, BRWD3, TTC14, HSPB7, CHSY3, CDNF, AQP4, ZNF354B, PDLIM4, KMT5C, PCDH1, UBXN10, LAD1, DNASE2, EMB, LHX1, RNPC3, YBX3, BMP6, CASP4, GASK1A, P3H3, DNMBP, MICB, PCSK5, HDAC4, SMS, ZNF28, DCAF7, ADAMTS7, WBP2, ZNF548, PROM2, CEP57, CLDN4, SYNGAP1, FAN1, IL18BP, PPP1R12B, PM20D2, CPM, ZNF713, CAMLG, FUT2, ST3GAL4, LETMD1, USP53, MTIF3, RSPO3, ITGB3BP, PHF10, LYN, PCYOX1L, ZNF853, PCSK6, ACVR1B, ALG10, COL28A1, DAZAP2, PTK2, KCNH1, ZNF454, MDK, SERHL2, TSPAN15, ABHD3, MAST4, MEST, SMAD6, KDM6B, ALG10B, SP6, SLFN13, MATCAP2, ANKLE1, WWC2, RGL3, DENND2A, ANO5, DOCK6, EDAR, PLEKHO1, BTG3, BST2, RNF43, RCAN2, GRAMD1B, TRMT9B, SLC2A4, RBM11, STARD10, PLA2G12A, SLC16A14, ARL5B, CLCN5, F2R, ZNF677, JMJD7, CPEB3, EPSTI1, TRPM7, CCDC148, TRIM68, SVBP, SLC22A17, LSM11, MARVELD3, LEPR, COX7A1, ZFP14, CEP44, SORT1, TIGD4, SOX17, PRDM16, ITGA1, MYL3, MAP3K15, ADAM17, SPOCK2, HAUS4, MEF2A, TRIB2, MEIOC, CFAP43, MALT1, CD47, BRWD1, SFRP1, ZNF418, GIPR, HSPA2, TEX2, EFCAB6, TSGA10, WNT7A, PRRG4, HES7, PLEKHG6, TAP1, CCNB1IP1, ACVR2B, ZDHHC2, RRAGD, NF1, CYP39A1, SASH1, MKRN1, MREG, MED14, CYP2E1, ZNF829, PRKCZ, DNAH6, PIGX, B3GNT3, AKR1C1, ZNF486, ASPHD2, CCNI, PDE10A, CDKL2, CLCN3, ELOVL4, DYNC2H1, CDC14A, XPR1, ZNF701, LIPC, PDE7B, RICTOR, LMO1, PCDHA10, SLC17A7, DNHD1, MBOAT2, MLLT6, PRSS22, PIGS, ZRANB1, CDH16, EDA, CBX1, CD274, ZBED2, SLC29A2, DDR1, FRZB, PBXIP1, IL1R2, IFITM2, DOCK9, TRPV2, HHEX, RALGPS1, PHF3, HIVEP1, ARMC9, STYK1, ZNF182, FAM131B, DNAH7, SLC8B1, MTMR11, PPM1K, TMEM86A, MYO18A, PAPOLG, HOXB5, CEP70, LPAR6, MYO10, SPP1, OSCAR, ZFAND5, SLC16A5, LIMA1, GRK2, IL7, BARX2, C15orf62, MGAT4A, PHGDH, C1QL3, IGSF3, IFIH1, CCDC183, KIF13B, NOVA1, GRAMD1C, MIB1, DIP2A, CDS1, TXNDC16, PTH1R, FEM1C, ZNF93, LLGL2, LRP11, DEFB1, RALGAPA2, ARTN, THNSL2, GABARAPL1, EXOSC5, FUCA1, HDGFL3, TMEM42, RAB3IP, RASGRP3, CYP1B1, ZNF600, RHOBTB3, HLA-E, LRP1B, QKI, INPP4A, CLK1, IL27RA, RESF1, GUSB, EML6, CNTNAP1, CLIP4, ELF2, NEB, ENDOD1, NCMAP, LARGE2, ARHGAP40, ZNF385D, PHKA1, FUNDC2, PITPNM3, CCNC, FES, BFSP1, SPIRE2, FAM171B, SCN3A, RFX3, JDP2, FABP3, IQCC, NAGA, DCDC1, KIAA0040, PYGO1, KLF3, TMEM209, AKR1C2, P4HTM, FLRT3, DNAJC25, TCP11, ZDHHC1, EPCAM, PPP1R1B, TBC1D1, PER1, DNM3, BAIAP3, PIR, UNC5CL, SCIN, HPGD, BCL6, NECAB1, KDF1, SCN2A, E2F5, LRRN1, FER1L5, HLTF, A1BG, THRB, TCEAL2, PRKCI, ZNF558, LRCH2, AMN1, INPP5A, YBEY, IDH3A, TGFBR3L, PCDHA11, NNMT, LTB, ZCWPW2, ITPRID2, CSGALNACT1, CLDN16, EFHC2, IL17RE, CLN5, NFATC2, SMIM22, TMC4, ST14, LAPTM4B, SLC44A2, DST, TIMM9, SYNRG, GAB1, EFNA1, TET2, CHRNA5, PIDD1, TIMP3, ING4, NRSN2, PLPP5, TRABD2B, MARK1, KMT2E, STK17B, HS3ST3A1, CNPY4, FHAD1, ANKRD46, CDC50A, FCGRT, PITPNM2, FOXA2, RNF103, P4HA1, IFITM3, SCPEP1, SACK1G, TMEM50B, SPATA6L, DENND1B, TMEM91, H1-0, ATP6V0A4, CA10, KIF21B, CAB39, MANSC1, CUTC, SPRING1, ZNF737, B4GALNT4, PRPS2, LONRF2, RASD1, MAK, ARAP3, ADAMTS17, N4BP2L1, ZNF714, BRD10, BCAM, NSD3, ARRB1, ICA1L, CDC42BPG, HERC3, HOXB13, ECE1, ZNF816, CSDC2, CHCHD7, VOPP1, CLDN14, SPATA6, SALL2, DNAJB2, ALPK1, PLAG1, SLC25A27, ZFHX3, MGAT5, ZNF354C, GMCL1, RAD52, LGMN, KRTCAP3, SIMC1, SMIM19, PDE5A, RPSA2, CMTM4, SEPTIN6, ZNF431, SH2D3A, TTLL4, TMEM52B, GSTM2, HOXD10, PTAFR, RASGEF1A, ZNF585A, FOXN2, CDADC1, RNF157, MRPS6, SLCO2A1, ZNF324B, ABHD17C, CREB3L1, PBX1, WHRN, SLC29A1, WNT10A, ZBTB5, BKGD, C19orf44, SAT2, CCDC74A, ARSK, C2orf81, AGFG2, LZTS1, CIB2, NECTIN4, MEF2C, TMEM94, DGKD, NTF3, TUBB2B, SLC36A4, RERE, NAV1, NRN1, EFCAB13, ZMYM2, WFDC2, ARHGAP44, CCDC191, ABCA3, MAMSTR, GPRC5B, TMEM38B, STEAP2, SLC22A3, TMEM167B, ZNF92, PLA2R1, HELB, GCFC2, ZNF667, ANO6, SHF, IRF7, AFDN, RASA2, ZNF467, CACNA1H, ZBTB26, ZNF430, TLR5, IFI44, EPHA1, JUNB, PRKCG, PTBP3, RCN3, ACER2, SUCO, GPR173, ITM2C, ABCB7, PSG5, HOXB7, GPR87, GNRH1, INSR, SBF2, MFAP5, STPG1, IL11, MAPKBP1, ITPKB, NEMP2, ARHGAP32, KSR1, ZBTB34, IL1RAP, CNST, MYO5C, ZNF181, TUBG2, SIPA1, IQCB1, MPZL3, HK1, CCDC39, HLA-C, BLACAT1, PDXK, PLEKHA7, PTGS1, MMP12, ABI3, ZNF90, LGI4, TSPAN8, KIZ, SPECC1, CNGA1, FOXO4, TMEM225B, TMEM67, SATB1, RAB27A, ZSCAN30, NCCRP1, TSPAN33, ZDHHC18, ARMCX4, CEP290, CLDN11, FSTL1, BGN, ZBTB41, ABCA10, EVL, NUCB2, NLRC3, PELI2, TSC22D3, ARHGAP6, FAM234A, IFIT3, BDNF, NECAB3, SEMA6C, DHPS, TP53I11, NIPAL1, SLC52A3, ZSCAN23, FZD3, POLB, SLC38A11, DUSP22, MAGEH1, CPEB4, SERPINB9, TMOD1, CDH3, UBL3, ADGRF1, ARHGEF6, ARHGEF38, HUNK, HOXB9, SECISBP2L, ARHGAP18, IFIT1, CFAP57, GUCY1B1, KNOP1, NLGN4Y, UNC13D, TCP11L2, TOP6BL, TMBIM1, SINHCAF, ZNF136, OSBP2, IFRD1, MARVELD2, SACK1B, LINGO2, IRF3, SYT11, FAM227A, KIF5C, TSPYL5, PSG3, NLGN2, CCL2, PEX1, CSMD2, SYCP2L, ZNF761, LGALS3, NPIPB6, C5, ADAM11, SMO, KIF3C, PCDHAC2, NPC1L1, ZNF468, CACNG8, IRS1, CFAP221, GCHFR, POGLUT2, RAB11FIP1, NXPE3, TMEM25, AARS1, ZNF197, HS6ST2, CACNA2D3, RAB12, GLCCI1, HERC5, NUMBL, ZNF529, HHLA2, UBQLN2, IGSF8, USP28, ARID2, FAM234B, SLC20A2, KCNJ3, KRT7, LPL, CREB3L4, PKIB, COQ8A, CNTRL, PMEL, AMER1, LNX2, DEPDC1B, MAP1A, ZNF711, ZNF214, CHST9, ZNF875, KCNK1, HSPA1B, POLH, TDRKH, BTBD3, ASPH, CAPN13, HDAC7, TMEM45B, CUBN, CASP7, TESK2, SLITRK2, MIA2, ZCCHC3, SLC35G2, EFCAB7, CFAP300, S100A4, DOC2B, SCN5A, COL7A1, ZFAND4, NAP1L1, TBC1D15, ZNF638, SPRED3, CTSF, KBTBD3, PDE4C, TUBGCP4, DPY19L1, FZD8, CLCNKB, MTX3, HOXB3, ARHGEF10L, PPARD, TKT, PRSS16, C17orf67, GK5, AKNA, DLG3, ZNF568, CFAP44, ADGRV1, ATP1A1, PLD1, P3H4, PITX3, SAT1, PRXL2A, SIDT2, HID1, PRR5L, PTPN4, SLC1A5, STMN3, PRSS35, HADH, DUSP16, AGBL2, FGD4, HIPK1, USP37, IFITM1, MISP, MSS51, LRRC28, FCHO1, COX6B2, COL8A2, EXTL3, FZD5, TRAFD1, MORN3, TSPAN31, MID1IP1, ZNF608, SCNN1A, ZC3H6, AHI1, PSD, SKAP1, VPS13C, TTC21A, DYRK2, ZNF862, ESYT3, TFAP2B, GINM1, TM6SF1, PLA2G15, YPEL2, GDNF, LARGE1, ARFGEF2, TMEM140, ZNF141, MAGI3, EEPD1, CST6, TMEM161B, TMEM37, CAPS2, PXK, KCNJ2, TCTN2, KIAA1958, ADAM19, NETO2, VTCN1, HRG, IKZF2, FURIN, SHC2, STON1, SEMA4B, TLL1, ARFGEF1, TTC32, NFATC4, CREBRF, C1QTNF6, SMCHD1, SOBP, GNAI1, TPPP, ZNF266, FLVCR1, PPP1R3D, FNDC4, C14orf93, EPB41L4B, NTAQ1, INPP1, GPX7, PBX4, PRR15, PHLDB2, ZNF415, ZNF224, YBX2, PPIC, SLC7A8, ZFAND1, SIKE1, ETV4, LURAP1L, BDKRB1, STAG3, DENND2B, CCDC181, FGFR2, HOXB8, PAQR6, DCAF16, COL4A3, LEMD1, HSPBAP1, CEP68, GTPBP1, TRMT13, PRICKLE3, OVOL2, TUBD1, VMP1, ARHGAP24, FOXE1, TIA1, SHISA4, ENGASE, KRABD1, GSTM3, MEIOB, OPN3, AMY2B, ARHGEF16, PEG3, BCKDHA, TACC1, ANKRD9, PIGL, VCAN, CHD2, FZD4, HLA-DMA, TRAPPC9, CNTD1, ZNF331, NR2F2, SPATA13, C2CD4A, HOXD3, NPNT, CDH1, KLHDC8B, CEP295, HACE1, MAPK8IP3, LRRC1, FRMD4B, TRIM17, HDIP1, TNXB, UCHL1, ELOVL5, MAP4K3, ETNK1, LMOD1, CKMT2, B3GNT7, AOC3, TMEM41B, TRIL, ZNF589, MINDY2, ZSCAN18, ADAMTSL4, KLHDC1, LRP2BP, DCP2, AHR, GJB3, TRERF1, DNAJC27, RARRES2, IFT57, AASS, SYT15, ZNF606, ZNF292, FARP2, CYP27C1, ALDH1A2, JAK3, VAT1L, SLC34A2, REL, FA2H, SERINC4, RUNDC3A, SLC16A2, HOXD11, FHIP1A, SRRM1, RASSF9, FAM184B, DIPK1B, FBXO27, STRC, GCLC, SSC4D, LRFN4, ZBTB10, NUP42, XRN1, CENPV, GBP2, GSDMB, TTC23, CREG2, LRRC49, TBXAS1, ZNF232, DNALI1, NUAK1, PPTC7, WDR19, HIP1R, PROX1, ITGB6, ZNF83, ERBB2, DNAH14, METTL25B, ZNF337, SFN, PTPRG, ACTA2, CPNE8, CCDC30, ZNF333, PARP14, CLMN, FHL3, PAIP2B, ZNF615, VAMP4, ELOVL3, OFD1, TGFB1, RIPPLY3, TRPV1, SLC35A3, ZNF273, PHTF1, MAPRE3, BDKRB2, SAV1, TMEM245, C1orf210, CLDN19, ITPR3, ITGA2, ZNG1E, SLC22A23, RALGAPA1, SIM2, RSBN1, REEP2, KCNQ1, KLF12, STOX1, NFATC3, TESMIN, SPATA7, IRF2BPL, SLFN12, FANCE, GALNT3, SLC27A1, TBC1D9, TOX, KRABD2, SLC19A3, CAPN14, GLB1, LMBRD1, TSPOAP1, NRK, DCN, MLLT11, PDZD7, PEX6, VGLL3, IFT140, TLCD2, PDE3B, LRRC17, C1orf226, SLC45A4, FOXA1, SYNGR1, RAPGEF6, GLS2, FAM110C, EYA1, PGRMC2, MINAR1, GATA3, CDC50B, MAL, ZFP90, SBK1, PPM1H, MRNIP, SPTBN2, C2orf68, NPEPPS, EML5, PCDHGA10, TMEM68, M1AP, ASXL1, CDK20, ZNF483, ERVMER34-1, CYP2U1, EPN2, COL9A2, ZC3H12B, GLIS3, GATA2, TMEM123, FAM90A1, RINL, BSPRY, UBE2J1, ERMP1, IL4R, USP44, MAP2, CDC42EP3, SLC2A12, TSPAN7, RADX, SEMA3F, ANKRA2, VEGFA, SLC44A3, COL4A6, SELENON, GYPC, EHF, ACHE, PPM1J, NET1, SNX10, NES, MKLN1, ZNF554, HS3ST1, MOXD1, CBLC, CYP2C18, CD46, GOLT1A, LCA5, MOB1B, DCHS1, ADD2, CFAP69, LIG3, ZNF236, JAM3, CNOT6L, ZDHHC13, SFMBT2, NPHP1, PGF, MFHAS1, CDKN1B, EFNA5, SYTL1, GPR162, LONRF1, CSAD, ZNF607, PIKFYVE, PPFIA2, LCORL, GEMIN2, PCP2, CHN2, ALCAM, SPON1, GRAMD2A, N4BP2L2, DIAPH1, SNX22, ZMAT3, RHOV, ANKRD13A, ZNF138, SEC14L1, GDF15, PSTPIP2, TBC1D8, SLC24A5, CBLB, IL36R, ASAP3, SOX15, MAGEE1, FAM135A, MROH6, FAM110A, PAQR5, NKTR, ABCB4, SLC43A3, WDR27, KCNS1, SH3PXD2A, OLFM2, GABARAPL2, PKP2, TRAPPC6A, COL11A1, SLC17A9, ABHD4, HOXB4, CNTN1, PHF8, ZNF439, SLITRK4, OCLN, EMP1, CLINT1, ATP11A, SPICE1, STN1, GSTM4, RBM41, KLF5, SLC37A3, PER2, GPR35, NFAT5, RRP12, PLTP, FANCL, RBPMS2, SPAG1, EGF, VWA1, ZNF652, SLFN11, CAMK2N1, SCYL3, ZNF595, RAB11FIP4, B4GALNT3, CEP162, KCNQ4, SERPINA5, ADPRM, SAXO4, APOL4, MOB3B, TEAD3, GARRE1, ADAMTS15, MORN4, NFIC, SGPP2, PDCD1LG2, ZNF835, CLDND1, GPR68, MAGI1, HSF2, NPIPB3, BBS10, CCDC8, KCNJ11, STRIP2, BLTP3A, SYT14, MECOM, ARNT2, TNNT1, GMPR, ALDOC, OBSCN, PTGR1, GPBAR1, PAQR8, C1orf54, CECR2, DNER, BMP4, VDR, CCDC74B, LMO4, FRMD4A, PPP1R3B, CA14, DIRAS2, SLC2A1, PRRG1, TAMALIN, RBL2, RMND5A, FAM184A, SV2A, SPEG, ZNF649, FMNL3, NUDT11, ZNF665, TPST2, TMEM231, ZNF117, CEP85, BTN3A3, ETAA1, ETNK2, LPCAT4, CELSR2, ZNF43, MPP2, HSPA1A, ACACB, ZNF420, NACAD, CA11, FBLN7, RNF145, NOS1, ZNF91, CFAP36, IRX5, NINL, ZDHHC17, FILIP1, NGEF, KIF17, ABI2, PTAR1, BDH2, LMO7, NYNRIN, VAV3, LNX1, NPY1R, ZNF14, KIAA0232, KHDC4, PNISR, SLIT3, MBNL2, KCNJ10, EDN1, TSPAN6, HECTD2, COL4A5, BCDIN3D, ASGR1, FAM3C, MC1R, ST8SIA5, MTARC2, BLNK, C20orf203, DNAJB4, KCNN3, IRX2, P3H2, SLC5A3, P2RY6, SLC38A5, HAPLN3, NFE2, SLC14A2, FAM221A, CTC1, MANEA, TOX3, RGS10, MAP1LC3A, TCF24, BMF, RRM2B, HLA-DMB, TUBA4A, SYK, ZNF852, TAS2R5, FAAH2, LPCAT1, CORO6, HOXB6, REM2, TMEM8B, SLC13A3, DRAM2, EBF4, NAP1L3, GCA, NSUN7, TMEM53, KIAA1614, RNF44, MMP11, SH3BGR, LRRC23, NLRP3, ILDR1, MIPOL1, PTPN3, GALM, FAM241A, PALD1, SYNJ2BP, TBC1D32, KIF27, SCTR, PLSCR1, PEX11A, ADAMTS16, BPGM, TXNRD1, COL1A2, FAM24B, PRX, RND2, DBT, ATG2B, SKIL, EAF2, TMEM65, TNNI3, EIF1B, GSTA4, RLF, ZBTB42, PAQR7, CPVL, CNN1, ZFP62, S100A14, ARG2, SLC9A1, SH3BP4, SLC6A15, GDPD1, TAGLN, ZNF33A, SH2D2A, DAB2IP, KNTC1, ST3GAL6, DHRS7, DCAF12, FKBP1B, GPRC5A, TBC1D14, KCNK15, CEP95, BTBD8, UFM1, RNASEL, ARHGEF18, CTDSP2, TNFSF9, OPHN1, SLC12A3, PRG2, BTAF1, CES4A, ZNF514, ZNF684, NPTN, ISYNA1, FNBP4, RAB15, SMIM24, GOLM1, CALCB, RPS27, ZNF229, CAPN7, CASZ1, SLC7A14, RALA, SLC7A6, EPHX4, BTBD7, ANKDD1A, CCNG2, ELP2, ESRP1, FOXO3B, BMPR1B, SETBP1, TAOK3, TMEM38A, ZNF226, TMEM168, MERTK, TMEM60, BBS12, RAP2B, OR2A4, BTG1, PRRG2, MFAP2, DEPTOR, CPT1C, MAP3K14, TOR1AIP1, UMAD1, ZNF699, BTG2, ZNF550, TUT4, MBOAT7, GRK3, ST8SIA4, GAS6, ATG9B, POU6F1, C10orf95, GAD1, ATAD2B, PRKAB1, CYP24A1, SERINC5, SIM1, GSN, STX11, IER5, SHROOM3, USP30, ZBTB44, MR1, SCML1, TIAM1, ARHGEF26, SNN, RAVER2, FOLR3, CCDC14, GCKR, ZNF721, GPNMB, SEMA4A, PLCD1, ZNF766, ITM2A, SYNGR3, GPR63, CNKSR1, PSG8, TXNIP, SCART1, C8orf88, POPDC1, KCTD1, HNRNPU, TAL1, PCDHA12, ZFP2, IVNS1ABP, OTUD1, LAMB3, IGF2BP1, GCNT2, STK39, NALF1, ATOSA, MTMR10, RASSF5, OGT, ACTR3B, RBM44, HACD3, BEND3, SENP7, ZNF347, EFEMP1, NTN4, BAIAP2L1, GRB7, RNF114, SOX13, NDRG4, SYCP2, CLDN10, LRG1, WTIP, ELMO3, CREBZF, ALPK3, ZFYVE19, MUC20, EPHB4, RIPK3, CISH, PRRC2B, HIP1, HYCC2, SLC9A3, AEBP1, TMEM121, NOTCH3, MST1R, AGBL3, ASPNAT, TMEM47, FGF11, CADM1, BCL2L11, OVOL1, F5, HDAC5, FMN1, CSRP2, ZNF254, TMEM63A, ATP1B2, MAST1, HPSE, UCP2, SLC5A10, KPNA5, THBS3, TNFRSF10C, SAMD11, TJP3, PDGFA, UBN2, PRAF2, GGT7, LPCAT2, CACNA1F, GRHL2
